Paper: PMC12127507
Source: Rummagene, which extracts columns of genes from supplementary tables. Genes are given as human symbols even where the study used another organism, and not in the table's order.

Column: deaf062_supplementary_table_s9.xlsx-Sheet1-Unnamed_4
Genes (37): PEG10, ZAP70, SLC35F6, FDFT1, PREB, DPYSL5, SLC5A6, KHK, ANKRD36, MSRA, RP1L1, ASB4, MTMR9, XKR6, RPS23, ABHD1, EMILIN1, CASD1, OTOF, PON1, NEIL2, FAM167A, CGREF1, TRPS1, BLK, PPP1R9A, ATG10, AGBL5, PON2, MAPRE3, SNX17, ATRAID, ACTR1B, SLC35G5, TMEM214, CTSB, TMEM131

Column: deaf062_supplementary_table_s18.xlsx-Sheet1-Unnamed_9
Genes (139): CCDC71, BSN, CTSB, MON1A, GGA2, USP4, HYAL3, DYNC1I1, INKA1, ASB4, IL10RA, RP1L1, MRPS14, RTKN2, FGD6, AMT, HOXB3, FBLN2, DARS2, SERPINC1, HYAL1, RASSF1, RBM5, PON1, PLEK, PPP1R9A, COPZ2, NPEPPS, MLLT10, SKAP1, WDR6, AP4B1, SOCS2, MTMR9, NDUFAF3, METTL13, PON2, SOX7, KLHDC8B, UBLCP1, PHTF1, CNRIP1, XKR6, MAPKAPK3, CDK5RAP3, CACYBP, SNX11, FOXP3, ZNF831, CASD1, KLHL20, NEBL, IMPDH2, DOCK3, NR2C1, NOP58, RNF123, HOXB4, FDFT1, DAG1, IP6K1, NEIL2, KPNA3, PRDX6, IHO1, ICA1L, RNF214, ARIH2, MSRA, EFCAB13, CD5, TBKBP1, VEZT, FAM117B, CARF, RBM6, PEG10, QRICH1, WLS, SEMA3F, ST8SIA1, GPX1, MST1, APEH, BLK, TSPAN2, TRAIP, NCKIPSD, ITGB3, UBA7, PRKAR2A, CACNA2D2, STAP1, NICN1, CBX1, ICOS, SLC35G5, BMPR2, RABGAP1L, APBA2, PHF11, DCLRE1B, MED15, CTLA4, FAM167A, RHOA, SLAMF1, TCTA, SLC25A13, PPP3R1, CDHR4, GPR52, NFE2L1, KIAA0040, PTPN22, CD6, ARG2, HOXB2, KPNB1, CAMKV, MAF, P4HTM, MST1R, C3orf62, CORO1C, MRPL10, RC3H1, LRRC46, CD247, CYP20A1, IL2RA, HEMK1, GMPPB, NDUFA12, EBPL, GZMB, NBEAL1, SCRN2, DALRD3
